Paper: PMC11844709
Source: Rummagene, which extracts columns of genes from supplementary tables. Genes are given as human symbols even where the study used another organism, and not in the table's order.

Column: lfg-2025-0018-0001-543543.nxml-Table_2-Gene; Supplementary_material-Suppl.2-s2.docx-1-Gene
Genes (6): UGT2B4, AOX1, CYP2A6, UGT2B15, UGT1A9, UGT2B10

Column: Supplementary_material-Suppl.2-s2.docx-0-Gene
Genes (11): CYP2A13, UGT2B15, CYP2B6, UGT2B10, CYP2A6, UGT1A4, UGT2B4, UGT2B7, FMO3, UGT1A1, AOX1
